Paper: PMC5896562 (part 51 of 67)
Gene lists read by software from the paper's tables and supplementary files (Rummagene). Names were converted to human gene symbols, whatever the organism studied; row order is not kept.

Column: NIHMS882515-supplement-Supp_Table_4.xlsx-GSEA_Genesets_Analyzed-MTRR
Caption: to annotate differentially enriched biological pathways (Fig. 2b, c, Extended Data Fig. 4, and **Supplementary Table 4a–f**)
Genes (473): ABCB7, ABCC10, ABL1, ABL2, ACOX1, ACSS3, ACTB, ACVR2B, ADAMTS1, ADAMTS13, ADM, ADRB2, AIMP1, AKT1S1, ALDH3A1, ALDH9A1, ANG, ANGEL2, ANKRD28, ANXA2R, AP1G1, APH1A, APOLD1, APP, ARB2A, ARG2, ARHGDIA, ARMCX4, ARNT, ASB13, ASF1A, ASS1, ATF6, ATG4B, ATP11C, ATP2A2, ATP2C1, ATXN1, AURKA, B2M, B3GNT5, BAG5, BCL7C, BLM, BLMH, BLOC1S1, BOD1L1, BTD, BTRC, BUB1, C1R, C1orf54, C5, CAMSAP1, CANX, CAPRIN2, CBX5, CCDC15, CCDC93, CCN2, CCNB1, CCNE2, CCNI, CCT6A, CD151, CD68, CDC25B, CDK3, CDKN1C, CDV3, CELSR2, CFLAR, CGN, CHD4, CHML, CHRDL1, CHUK, CITED2, CLASP1, CLIC4, CLN3, COL3A1, COMT, COPS3, COX6A1, CPSF1, CPSF6, CRYAB, CSNK1A1, CTH, CTNND1, CTSC, CYP1B1, DAB2, DDIT3, DDR2, DDX11, DDX39A, DGCR2, DGKA, DHCR7, DHFR, DHX58, DKC1, DNAAF5, DNAJA2, DNAJB9, DNAJC19, DOP1B, DPYSL5, DTX3L, DYRK1B, DYRK2, E2F1, ECE2, ECH1, ECHS1, EDRF1, EGLN3, EGR1, EHMT1, EID1, EIF2S2, EIF3D, EIF3E, EIF3G, EIF3H, EIF4G1, ELL, ENC1, EOLA1, EPS15L1, ERCC2, ERCC3, ERCC5, ETFB, ETV3, FBN1, FJX1, FKBP10, FLNA, FLT3LG, FNBP1, FOXM1, FOXO3, FRMD5, FXYD6, FZD1, FZD3, GALNT5, GATD3, GBP2, GCLC, GEMIN6, GFUS, GHDC, GLB1L, GNL2, GOPC, GORASP1, GPX3, GRIK2, GRK5, GRK6, GSR, GSTA4, GTPBP8, HAUS6, HELQ, HMCES, HMOX1, HS6ST1, HSPA1B, HSPA2, IBTK, ID1, ID2, IER5, IFITM2, IGF2BP2, IKBKB, IL12RB2, INHA, INPP4B, IPMK, IRS1, ITGA2, ITGB1, ITGB3, JUN, KCNE4, KDM2A, KIDINS220, KIF18A, KIF1A, KIF5B, KMT5B, KPNA2, LARGE1, LHX6, LIMS1, LMAN1, LMCD1, LMNB1, LMNB2, LOXL3, MACIR, MAML2, MAP1B, MAP1LC3B, MAP4K4, MAPK1, MATN2, MDM2, METTL17, MFN1, MGST3, MID1IP1, MINDY1, MLLT6, MMP15, MMP2, MOCOS, MORF4L2, MRPL13, MRPL42, MRPL46, MRPS26, MSH2, MSH5, MSX1, MTHFD1L, MTIF2, MYEF2, MYH10, MYLK, MYRF, NBN, NCAPG2, NCDN, NCEH1, NCOA6, NDC1, NDUFAB1, NDUFS8, NEK7, NEK9, NELL2, NFASC, NFKB1, NFKB2, NFYA, NID2, NIPSNAP2, NME1, NMRK1, NQO1, NR4A3, NRIP3, NRM, NRP1, NSMF, NSUN4, NTHL1, NUF2, NUFIP2, NUP50, NVL, NXN, OPA1, ORC1, OTUD7B, OXR1, OXSM, PAF1, PALLD, PCDH1, PDPN, PHC2, PHF14, PHF19, PHKA2, PIGF, PITPNB, PITPNC1, PITPNM1, PLAAT4, PLEKHF2, PLXNB1, PM20D2, PMP22, POLA1, POLDIP3, POLE, POLH, POLR3GL, PPIB, PPP2CB, PPP2R5A, PPP4R3A, PRKAG1, PRKCI, PRPF6, PSMA3, PSMB8, PWP1, RAB15, RAB2A, RAB3GAP2, RAB40B, RAB9A, RAD1, RAP1GAP2, RARA, RARG, RB1, RCAN1, RCHY1, RENBP, REST, RFLNB, RHOB, RHOG, RIPK2, RIPOR2, RNF149, RO60, RPL10A, RPL36A, RPS16, RPS6KA3, RYK, SAR1B, SARNP, SCN1B, SDHAF2, SEC24A, SEC61A1, SELL, SEMA3C, SEMA3E, SEMA3G, SEMA4A, SEPSECS, SGK1, SIVA1, SKI, SLC12A2, SLC18B1, SLC19A1, SLC1A5, SLC25A12, SLC25A32, SLC26A4, SLC35A5, SLC38A1, SLC39A6, SLC44A1, SLC7A11, SLC7A6, SLC9A1, SMARCC2, SMC1A, SMC3, SNF8, SNRPA1, SNX13, SNX17, SOS2, SOX4, SP100, SP2, SPART, SPG7, SPRYD3, SPSB1, SPTLC2, SREBF1, SRSF10, SRSF8, SSH1, SSRP1, ST3GAL5, ST6GALNAC2, STARD3, STAT1, STAT5B, STK3, STK38, STMN1, STRN3, STX3, STX7, SURF1, SYNE2, TAF10, TAF5, TALDO1, TANGO2, TCF4, TEAD4, TFDP1, THBS1, THUMPD2, THYN1, TIGAR, TIMM50, TIPIN, TKTL1, TLE4, TMEM101, TMEM222, TMSB4X, TNFSF10, TNIK, TNRC6A, TOMM70, TOP1, TRADD, TRAM2, TRIM2, TRIM21, TRMT10B, TRMT6, TRO, TRPM3, TSPO, TTC39A, TUBB6, TUBGCP6, TXNIP, TXNL4A, TYMS, TYSND1, UBE2B, UBE2H, UBE2Q2, UPP1, UQCRB, UQCRFS1, USP1, USP4, VAMP8, VHL, VLDLR, VPS29, WIPF1, WLS, WWOX, WWP1, XBP1, XKR8, XPO1, YWHAH, ZBTB21, ZC3HAV1, ZCWPW1, ZFP69B, ZFTA, ZMAT1, ZMYM2, ZNF117, ZNF14, ZNF274, ZNF33B, ZNF34, ZNF532, ZNF57, ZNF7, ZNF91, ZPR1, ZRANB2, ZSWIM4

Column: NIHMS882515-supplement-Supp_Table_4.xlsx-GSEA_Genesets_Analyzed-ATP5B
Caption: to annotate differentially enriched biological pathways (Fig. 2b, c, Extended Data Fig. 4, and **Supplementary Table 4a–f**)
Genes (466): ABCB8, ABI1, ACACB, ACOX3, ACSL1, ACTG1, ADA, ADAMTS13, ADGRB3, AGPAT3, AGRN, AIMP1, AK4, AKT1, ALG13, AMD1, AMMECR1L, AMOTL1, ANAPC10, ANKRD6, ANXA5, APOO, APP, ARFGEF1, ARGLU1, ARHGAP45, ARHGEF11, ARL1, ARL10, ASB3, ATF1, ATG4A, ATM, ATP1A1, ATP6V0A4, ATP6V0C, ATP8B1, ATXN1, AURKA, AURKB, AUTS2, AZIN1, BCAT2, BCL2L1, BIRC3, BNIP3, BPHL, BRCA1, C1QTNF1, C2orf68, C9orf72, CACNB3, CBR3, CBX1, CBX3, CBX8, CCDC18, CCDC71, CCNB1, CCNH, CD109, CD59, CDC50A, CDK5R1, CDKN1A, CEBPG, CENPF, CENPV, CEP290, CERS6, CFLAR, CHD3, CHPT1, CHRM1, CHST2, CLASP2, CNPY3, COG3, COL24A1, COMMD8, CPEB4, CPSF1, CPVL, CRACR2A, CSK, CSRNP2, CTAG2, CTSD, CTSH, CUL4A, CYB561, CYB5D2, DAAM1, DAD1, DAGLA, DBR1, DDIT3, DDX25, DGKE, DGLUCY, DHPS, DHX15, DHX9, DNAJA1, DNAJB4, DNAJC10, DNASE2, DOP1A, DPH7, DRG2, DSC2, DUSP14, DYNC2H1, EBNA1BP2, EBP, ECSIT, EDNRB, EFHD1, EFNA4, EFNB3, EID2, EIF3A, EIF3H, EIF3I, EIF5, ENY2, EPB41L2, EPB41L4A, EPG5, EPRS1, EPS8, ERBB2, ESRP1, ETNPPL, EXO5, EXT1, F11R, FABP5, FAM76B, FCHSD2, FHL2, FITM2, FKBP15, FKBP4, FN1, FNDC3B, FOS, FRZB, FTSJ1, FUCA1, GADD45B, GAK, GALNT4, GBP1, GCLM, GNAI2, GNAL, GNB1, GNG12, GNG7, GOT1, GPC3, GPHN, GPNMB, GPS2, GPX7, GSDME, GSPT1, GSTA4, GSTM1, GSTO1, GTF2H4, GTPBP4, H2BC15, HAGH, HDAC1, HDAC8, HDLBP, HELLS, HELZ, HES1, HGSNAT, HIPK2, HIPK3, HMOX1, HNRNPH1, HOXD3, HSP90AB1, HSPA13, HSPA1B, HSPA2, HSPBP1, HYKK, ID2, IFI6, IFIT3, IFITM2, IGF2BP2, IL17RB, IL1RAP, IL6ST, INHA, INSIG1, IPO7, ITFG1, ITGB3, ITGB6, IWS1, JUP, KCNMB4, KHNYN, KIF11, KIF14, KIF1C, KIF23, KLF3, KLF9, KNTC1, KREMEN1, LAMB1, LAT, LBR, LDHB, LHPP, LIAS, LINGO1, LLGL1, LMAN2L, LMO1, LSM10, LTV1, LUC7L3, LUM, LY6E, MAD1L1, MAF, MAGED1, MAOA, MAP2K6, MAP3K20, MAP4K3, MAPK8, MBNL1, MCM3, MCM5, MED31, MET, MOB1B, MPI, MPZL2, MRM3, MRPL39, MRPS10, MRPS34, MRPS6, MT1E, MTAP, MTHFR, MTM1, MYL12A, MYL6, MYO1C, MYO1D, MYO6, NADK, NASP, NBN, NCBP2, NCOR1, NDUFAF3, NDUFB7, NF1, NFYC, NIN, NKRF, NKX2-2, NLN, NNT, NOP16, NPM1, NRIP1, NRTN, OAF, ODR4, ONECUT2, OSBPL8, OSGEPL1, OSTM1, PAIP2B, PASK, PAX8, PC, PCDHAC2, PCMT1, PCNX1, PDP1, PELI1, PGAM1, PGM2L1, PHF5A, PHGDH, PIGH, PIK3IP1, PIM1, PKD1, PKIA, PKN2, PLAAT3, PLAAT4, PLCD1, PLXNC1, POLA2, POLD2, POLE, POLR3K, PPP1R10, PPP2R5B, PRAG1, PRC1, PRCC, PRDX4, PRKACB, PRPS2, PSEN2, PSMB9, PSMG1, PSPH, PTGR1, PTN, PTPRF, PYROXD1, QDPR, QTMAN, RAB14, RAB31, RABEP1, RAD51C, RAF1, RAP2A, RAPGEF6, RASA2, RB1CC1, RBM5, RBPMS, RCBTB2, RDH11, REL, RFC3, RGMA, RGS2, RHOA, RHOBTB3, RHOC, RNF11, RNF144B, RPGR, RPL7, RPLP0, RPS18, RPS25, RRAGA, RRM2, RTL8C, SAR1A, SC5D, SCARB1, SCARB2, SCRG1, SDC4, SDHD, SEMA4A, SHMT1, SHROOM3, SKIL, SLC12A4, SLC20A1, SLC24A1, SLC25A11, SLC25A53, SLC26A2, SLC41A1, SLC6A9, SLC9A5, SMAD5, SMARCC1, SNF8, SNRPB, SNRPC, SNRPD1, SOCS2, SOCS4, SORT1, SOX21, SOX8, SPC25, SPON1, SPTBN1, SRPRA, STK38, STK38L, STMN1, STUB1, TAF2, TAF8, TANC2, TBK1, TCERG1, TCIRG1, TCOF1, TEAD2, TEAD4, TERT, TFDP2, TGIF2, THRA, TIAL1, TIMELESS, TIMM10, TIPIN, TM2D2, TMED7, TMEM167A, TMEM45A, TMSB4X, TNFSF10, TNPO1, TOM1L1, TOR1A, TOR1AIP1, TPP1, TRAF6, TRAM2, TRIP12, TRIP6, TROAP, TTC23, TTYH2, TUBA1A, TXNRD1, UBA5, UBD, UBE2E3, UCP3, UGGT1, UQCC3, USP12, USP13, VAMP8, VAPB, VASH1, VPS45, VWA8, XRCC5, ZBED4, ZBTB14, ZFP14, ZFP36, ZFP69B, ZMIZ2, ZNF185, ZNF302, ZNF496, ZNF557, ZNF589, ZNF608, ZRANB2

Column: NIHMS882515-supplement-Supp_Table_4.xlsx-GSEA_Genesets_Analyzed-SCO2
Caption: to annotate differentially enriched biological pathways (Fig. 2b, c, Extended Data Fig. 4, and **Supplementary Table 4a–f**)
Genes (455): ABHD5, ABI1, ACAA2, ACKR3, ACTL6A, ACTR2, ADAMTS3, ADCY7, ADGRL3, ADH5, ADIPOR2, AFAP1, AGBL5, AKIRIN2, AKR7A2, ALDH5A1, ALDH8A1, ALS2, ANGPTL4, ANLN, APH1B, APOL6, APTX, ARCN1, ARF3, ASB6, ASCC1, ASPSCR1, ATF6, ATF7, ATP2B1, ATP6V0E1, AURKB, B4GALT7, BBS1, BIVM, BOLA1, BORCS6, BPTF, BRD9, BRSK2, BRWD1, C10orf88, C21orf91, C2orf42, C2orf68, C5orf24, C6orf163, CAPG, CARS1, CASP8AP2, CBFB, CCM2, CCNG2, CCNT1, CD83, CDC6, CDK1, CDK8, CDKN1A, CDKN1B, CDKN2AIP, CDS1, CEP350, CEP57, CERS6, CHD7, CHN1, CHST3, CHSY1, CHUK, CIAO2A, CILK1, CISD1, CITED2, CKB, CLASP2, CLCN2, CLDN7, CLIC4, CLPTM1, CMPK1, CNBP, CNPY2, COG2, COG5, CPAP, CRABP2, CTNNA1, CTSA, DBF4, DCT, DCTN4, DDX3X, DDX6, DESI2, DKC1, DLX1, DNAJB6, DNAJC1, DNTTIP2, DOP1B, DUSP11, DUSP6, E2F1, E2F6, ECHDC2, EFNB2, EIF3B, EIF3E, EIF3F, EIF5A, EMD, ENPP1, ENPP2, ENTPD4, EPB41L2, EPB41L5, ERCC5, ERN1, ERP29, ETFB, EVL, FAM184A, FANCD2, FDX1, FEZ2, FGFR2, FNBP1, FOSL2, FOXN2, FOXO3, FRMD4A, FST, FYN, GADD45A, GAL3ST1, GFER, GINS4, GJA1, GNPTAB, GNS, GOLM1, GOSR2, GP5, GPX3, GRHL1, GRK5, GSDMD, GSPT1, GTF2F1, GTPBP2, H2BC12, H2BC21, H4C2, HAGHL, HASPIN, HAUS1, HDAC3, HEMK2, HEY1, HIPK3, HLA-B, HMBS, HMGCR, HNRNPH1, HNRNPH2, HSPA9, HUNK, ICAM2, ID1, IKBKE, ING2, INPP5E, INPPL1, INTS7, IRS2, ISCU, ISG20, ITGB8, ITPRIPL1, JUND, KIAA1191, KIF3A, KIF3C, KITLG, KLF3, KLF6, KMT2A, KMT5C, LDOC1, LGALS1, LIMS2, LITAF, LMNB1, LNPEP, LRRC59, LRRFIP1, LTA4H, LY6E, LYAR, MAL, MAP3K5, MAP4K2, MAP4K4, MATN2, MCM4, MCM7, MDH1B, MDM4, MED14, MEIS2, MGAT4B, MGST1, MINK1, MKRN1, MORN1, MOSPD2, MPG, MPZL2, MR1, MRPL22, MRPS11, MRPS12, MRTFB, MSH6, MT1F, MTHFD2, MTMR4, MVK, MYCL, MYDGF, MYLK, MYO9B, NAMPT, NARF, NAV2, NCAPG2, NDUFB10, NDUFB11, NEDD8, NEDD9, NEK3, NF1, NFATC1, NFYA, NME4, NOTCH1, NOTCH3, NPC2, NR2C2, NR2F1, NR3C1, NR4A1, NRIP1, NSUN2, NUCLEOLIN, NUDT15, NUMB, NUP37, NXF3, OPHN1, OSR2, OSTF1, PABPC4, PAK5, PAX6, PBX1, PCLO, PDAP1, PDCD4, PDK1, PDP1, PGAM1, PGAP6, PHACTR1, PHC3, PHLPP1, PIGB, PINK1, PKM, PLAC1, PLAUR, PLBD2, PLCL1, PLEKHA2, PLP2, PMAIP1, PMEPA1, PMPCA, POLA2, POLR1H, PPFIBP1, PPP2R5C, PPP4C, PRAF2, PRIM2, PRKAR1A, PRKCA, PRR16, PRRT3, PRRX1, PSAT1, PSMB10, PSMD13, PTGES3, PTGFRN, PWP1, PXN, PXYLP1, PYGO2, QSOX1, QTRT1, RAB3B, RAD9A, RAF1, RALBP1, RANBP2, RAP1GDS1, RAP2A, RAPH1, RASSF1, RBFOX2, RBM25, RBM7, RCBTB2, RDH11, REV3L, RFTN2, RHOG, RNF125, RNF4, ROCK1, RPL10A, RPL11, RPL18, RPL34, RPL5, RPL6, RPLP1, RPS19, RPS21, RPS27, RTN4, RUFY3, RUVBL1, RUVBL2, SAR1B, SCUBE2, SDC1, SEH1L, SEMA4B, SESN2, SETD6, SFSWAP, SGK3, SH3BP1, SH3GL1, SHCBP1, SHTN1, SKIC8, SLC12A2, SLC19A1, SLC1A4, SLC1A5, SLC25A27, SLC2A1, SLC4A11, SLC66A3, SLPI, SMAD4, SMG1, SNTB2, SOCS2, SPARC, SPSB1, SQSTM1, SRD5A1, SRGN, SRP54, SRRM1, STAT5B, STAU1, STEAP3, STK17B, STK36, STK38L, STRIP1, SUN2, SUPV3L1, SURF4, SYNGR2, TAF1, TATDN3, TBC1D23, TBCD, TCEAL1, TERF1, TFRC, TGDS, THAP4, THAP6, THOC2, THRB, TIMM13, TLCD2, TMCC2, TMEM158, TMEM234, TMEM47, TMEM67, TMEM97, TOMM5, TOR1AIP1, TOR1B, TRADD, TRAF5, TRIM47, TSPAN13, TSPO, TTL, TUBGCP5, TULP4, TXNL4A, UBC, UBE2N, UBE4A, UGGT2, UNG, UROD, USP18, USP32, USP6NL, VAMP2, VAT1, VPS50, WDR74, WNT3, WWC2, XYLT2, YWHAG, YWHAH, ZBTB8A, ZFP69B, ZKSCAN5, ZMIZ2, ZNF185, ZNF207, ZNF333, ZNF365, ZNF385D, ZNF599, ZNF706, ZNF829, ZWILCH

Column: NIHMS882515-supplement-Supp_Table_4.xlsx-GSEA_Genesets_Analyzed-MCEE
Caption: to annotate differentially enriched biological pathways (Fig. 2b, c, Extended Data Fig. 4, and **Supplementary Table 4a–f**)
Genes (445): ACO2, ADAM19, ADAMTS3, ADCY6, AGPAT2, AK1, ALCAM, ANAPC11, ANAPC5, ANG, ANXA5, APLN, APPL2, ARHGAP22, ARHGDIA, ARHGDIB, ARL1, ARNT, ASPM, ATAD2B, ATF4, ATF6, ATM, ATXN3, B4GALNT1, BDP1, BIRC5, BLM, BMF, BNIP3, BPGM, BPTF, BRAF, BRSK1, BRSK2, BTBD1, BTBD2, BTRC, CARD8, CARM1, CCDC88A, CCNT2, CD302, CD55, CD70, CD81, CDC25C, CDH13, CDK9, CDKN1B, CEBPB, CELSR3, CEMIP2, CENPH, CENPI, CEP192, CEP57, CHMP2B, CIT, CLIP1, COCH, COL16A1, COL4A5, COL6A1, COL6A2, COX5B, CPEB4, CRABP1, CREB5, CSNK1E, CTNNA1, CUL3, CYCS, CYP51A1, DAAM1, DAB2, DDX19A, DEDD, DEPDC1B, DEPDC5, DHRS2, DKC1, DNAJB2, DNMBP, DNMT3A, DOP1A, DPM3, DTYMK, DUSP10, DUSP6, DYRK3, E2F6, E2F7, ECD, EFHD1, EGLN2, EIF3B, EIF3C, EIF3I, ELK4, EPB41L4A, EPB41L5, ERCC4, ERN1, ERO1A, FAF1, FARP2, FARSB, FBP1, FBRS, FBXO44, FCRLA, FES, FGF13, FIBIN, FKBP2, FLCN, FLRT3, FOSL2, FOXO4, FSCN1, FSTL1, FUT9, G3BP1, GABRA2, GAL3ST1, GATM, GCHFR, GDI2, GFOD1, GLIS2, GLUL, GNAO1, GNAS, GNG2, GOLGA5, GPR37, GSTK1, GSTT1, H2AC17, HACD2, HAUS7, HDAC6, HELLS, HIGD1A, HLA-DMA, HMGB2, HMGCS1, HPRT1, HSPA4, HSPA6, ICAM1, ICAM3, ICMT, ID2, IDH2, IDNK, IGF2R, IGFBP7, IKBKE, IKZF4, IL17RB, ING5, INTS7, IRF1, IRF7, IRS2, ITPA, ITPK1, ITPKB, ITPR2, JAK2, KATNA1, KCNN4, KIAA1549L, KIF15, KIF18B, KIFBP, KLF10, KLF5, KLF9, KLHDC10, KLHL29, KPNA1, LAMB1, LCOR, LDLR, LPAR2, LRIG1, LSR, LYAR, LYST, LZIC, MAD2L1, MAGEA6, MAL, MAN2A1, MAP1B, MAP2K3, MAP4K5, MAPK8, MARCKSL1, MBTD1, MCM4, MCM8, MDM2, MEF2C, MFSD1, MFSD11, MGLL, MINDY1, MIPEP, MIS18A, MITF, MMGT1, MOV10, MPHOSPH8, MPLKIP, MPZL1, MR1, MRPL12, MRPL19, MRPS7, MTAP, MTDH, MTF2, MTHFD2, MTX2, MYEF2, MYO10, NACC2, NADK2, NAT9, NBN, NCOA6, NDUFA7, NDUFAF4, NEMF, NF1, NF2, NFIL3, NFYA, NGLY1, NIPSNAP3A, NKX2-2, NLK, NMRK1, NMT1, NOP9, NPC2, NPM1, NPM3, NQO1, NR5A2, NRP2, NSL1, NUP155, NUPR1, OAZ1, ODC1, OGG1, OPRD1, ORMDL1, OSBPL10, OSTM1, OXSR1, PABPN1, PARL, PCDH1, PDCD4, PDCD7, PDLIM5, PFKL, PHACTR2, PIK3R1, PIMREG, PLAGL2, PLLP, PLOD2, PLPP1, PLXNA1, PMAIP1, PMM1, POLD2, POLI, POLR2F, POLR3A, POP7, POR, PPP2R5D, PRAF2, PRIM1, PRKAG1, PRKAR1A, PRKAR1B, PRKD3, PRKDC, PRMT5, PSEN1, PSMB8, PSMB9, PSMC1, PTGDS, PTK2, PTS, PUDP, PYROXD1, RAB7A, RABGGTB, RAD51B, RAD9A, RALGAPA1, RBBP4, RBP1, RC3H2, RCN3, RDH11, RFESD, RGS16, RHBDL2, RHOA, RIPK2, RNF26, RNF34, RPL34, RPL4, RPL41, RPL9, RPLP2, RPS15A, RPS20, RRP12, RSF1, RSRP1, RTCA, RUNX1, SAP30BP, SCAF11, SCAMP1, SCARF2, SCD, SCOC, SEC24B, SELENOO, SEMA4C, SERBP1, SESN3, SETDB1, SFXN1, SGPP1, SHCBP1, SLC12A4, SLC16A3, SLC1A1, SLC1A3, SLC25A13, SLC2A1, SLC2A4RG, SLC35B2, SLC41A2, SLC43A3, SLC67A1, SLX4IP, SMARCC1, SMARCD2, SMC4, SMN1, SMPD4, SNX2, SNX30, SOS1, SPAG9, SPNS2, SPOCK1, SPRED1, SREBF1, SRI, SRPK1, SRSF7, SRSF9, STK10, STRN3, STXBP3, SURF6, SYDE1, TAB2, TAF4, TATDN2, TBL1XR1, TCF4, TEX10, TFAP2E, TIMM17A, TIMM17B, TM7SF2, TMEM106B, TMEM131L, TMEM69, TMTC3, TNFAIP3, TNFAIP8, TNFRSF11A, TNFSF10, TOPBP1, TRAF3, TRIO, TRO, TSPAN14, TTC39A, TUBB6, TUBD1, TUBG1, TXN, TYMS, UBE4B, UBL3, USP2, USP32, USP34, UTP14A, VBP1, VLDLR, VPS13C, VPS33B, WDR3, WDR55, WNK1, WNK2, XBP1, YWHAB, YWHAH, ZFYVE16, ZMYM5, ZNF14, ZNF148, ZNF165, ZNF280D, ZNF516, ZNF573, ZNF649, ZNF696, ZNF704, ZNF706, ZWILCH, ZWINT

Column: NIHMS882515-supplement-Supp_Table_4.xlsx-GSEA_Genesets_Analyzed-UQCRB
Caption: to annotate differentially enriched biological pathways (Fig. 2b, c, Extended Data Fig. 4, and **Supplementary Table 4a–f**)
Genes (456): ABTB2, ACADM, ACOT9, ACVR1, ADCY9, ADD2, ADIPOR2, AGBL5, AHCYL1, AHR, AKAP12, AKR1A1, AKT1, AMPD3, ANAPC7, ANKRD54, ANXA6, ARL4D, ASAH1, ATF3, ATG3, ATP6V0A1, ATP6V0E1, ATRN, ATXN7L1, BABAM2, BCAS2, BCL2, BCL2L1, BDH2, BET1, BHLHE40, BRSK1, BTBD3, BTD, BUB1, C8orf82, CA9, CAMLG, CASK, CAVIN1, CBX3, CBX4, CBY1, CCDC85B, CCN1, CCNA2, CCNG1, CCNH, CCT7, CD59, CD9, CDC40, CDK14, CDK19, CDKL1, CDKN1B, CDKN1C, CDKN2AIP, CDKN2B, CDKN2C, CDKN3, CDV3, CEBPG, CGAS, CHEK2, CHERP, CHML, CKAP2, CKS1B, CLHC1, CLOCK, CMBL, CNTNAP4, COL18A1, COL5A2, COX18, CRABP2, CREB3L2, CREBZF, CRIPT, CRYZ, CSAD, CSK, CSPG5, CTDP1, CUL5, CXCR4, DBP, DCK, DCTPP1, DDT, DDX17, DGCR6, DHRS11, DNAJA2, DNAJC5, DNALI1, DNM1L, DOK1, DOP1A, DR1, DSC2, DUSP6, DYNC1LI2, E2F8, EED, EEF2, EGLN1, EGR1, EHD4, EIF3F, EIF3G, EIF3J, EIF4A1, EML3, ENO1, ENPP3, ENTPD4, EPHA3, EPHB3, ERG28, ERN1, F11R, FADD, FANCA, FBXL8, FBXO11, FBXO8, FHL1, FKBP11, FN1, FNBP1, FOXK2, FRK, FSTL1, FSTL3, FTSJ3, FUT9, FZD7, GABBR1, GABRA3, GABRB3, GCLC, GDNF, GFM1, GFPT1, GLO1, GMDS, GNA12, GPR176, GPX7, GRAMD4, GTF2E1, GTF2F1, GTF2H3, H2BC3, HDAC1, HDAC3, HELLS, HERPUD1, HIPK2, HMGCL, HMGCR, HMGCS1, HMOX1, HOMER2, HPS4, HS2ST1, HSPA4L, HSPD1, HUWE1, IER2, IFI35, IFT57, IGFBP2, IGFBP5, IKZF4, INSR, ISCU, ITGB6, ITGBL1, JADE2, JCAD, JMJD6, JPH1, KAZN, KCNK1, KIF11, KIF18A, KLHL29, KLHL5, KPNA3, KPNA6, LARS2, LASP1, LGALS1, LIMA1, LITAF, LLGL2, LMF2, LRAT, LRP11, LRRC8C, LSM3, LTBP1, LYSMD2, MAD2L1, MAGED2, MALT1, MANF, MAPKAPK2, MARVELD1, MCC, MCFD2, MDM2, MDM4, ME3, MED9, MEN1, MESP1, MFSD6, MGAT4B, MGST1, MICAL1, MIER2, MLLT11, MRPL4, MRPS31, MT2A, MTCL2, MTHFD2, MTHFD2L, MTMR2, MYBL2, MYC, MYL5, MYL6B, MYO5B, MYO5C, NAA38, NCAPD2, NCOA6, NDC80, NDOR1, NDUFB2, NFATC4, NFIB, NFYC, NIBAN1, NID2, NME1, NOP2, NOVA1, NPM1, NQO2, NUP133, NUP58, NUP98, NUPR1, NXT2, OIP5, ORC4, PAPOLA, PARD6B, PARVB, PAWR, PAXIP1, PBX3, PCLAF, PDGFA, PDGFD, PDLIM1, PDSS1, PDXDC1, PDZRN3, PEX19, PFN1, PGAM1, PIGC, PIK3R3, PJA2, PKM, PKN1, PLA2G3, PLIN3, PLK4, PLOD2, PLPP3, PLXND1, PMM2, PNISR, POLE2, POMP, POP5, POSTN, PPAT, PPIB, PPIG, PPP1R12B, PPP2R5E, PRKAR1A, PRKAR2A, PRKCA, PRKX, PRP4K, PRPF40A, PRPSAP1, PRRX1, PSMC2, PSMD11, PSMD14, PSMD6, PSMF1, PTPRJ, PTRH2, PUF60, PURB, RAD54B, RALBP1, RB1, RBM10, RBM15, RBM43, RECQL, RFX5, RHOB, RIN2, RIPK2, RNH1, RNMT, RPA3, RPE, RPL28, RPS10, RPS2, RPS20, RPS21, RRP7A, RSF1, RUNX1, SAR1B, SARAF, SCCPDH, SCD5, SCN1B, SCP2, SEL1L3, SEMA4D, SFXN2, SH3BGRL3, SH3TC1, SIAE, SKAP2, SLC12A2, SLC13A1, SLC25A10, SLC30A9, SLC35A3, SLC35B4, SLC35E2B, SLC37A4, SLC40A1, SLC6A9, SLITRK5, SMAD3, SMARCC2, SMARCD3, SMC5, SMG6, SMIM19, SNCAIP, SOCS3, SOD2, SPAG9, SPIN4, SPRY2, SREBF1, SRGAP1, SRGAP3, SRRT, STK17A, STK17B, STRAP, STX16, STX4, STX5, STXBP2, TAF1A, TAF6, TANGO2, TAOK2, TAPBPL, TARDBP, TCEAL9, TCIRG1, TFDP1, TGFBR3, TIMM13, TIMM8A, TIMP1, TJAP1, TLE5, TMBIM1, TMCC2, TMEM132A, TMEM45A, TMEM87A, TMOD3, TMT1A, TNFSF9, TOP2A, TOPORS, TRA2B, TRAF3IP2, TRIB1, TRMT61A, TSC1, TSC22D1, TUBB4A, TUBB4B, TUBG1, TUBGCP4, TUFT1, TWF1, UBE2D3, UBE2L6, UBE2W, UBL3, UCP2, UCP3, UFSP2, UGCG, UPP1, USO1, UTP3, UVRAG, VAPA, VHL, VLDLR, VRK1, VWCE, WASL, WEE1, WNK1, WTAP, YBX1, ZBED11, ZBED3, ZDHHC12, ZDHHC20, ZMIZ1, ZMYM6, ZNF180, ZNF185, ZNF646

Column: NIHMS882515-supplement-Supp_Table_4.xlsx-GSEA_Genesets_Analyzed-TOMM70A
Caption: to annotate differentially enriched biological pathways (Fig. 2b, c, Extended Data Fig. 4, and **Supplementary Table 4a–f**)
Genes (453): ABCB7, ABL1, ACAD8, ADH5, ADIPOR2, ADM, ADRB2, AIMP2, AK1, AKAP6, AKAP7, ALDH3A2, ALDH6A1, ALKBH1, ANGPTL2, ANGPTL4, ANXA4, APEX2, ARHGAP35, ARHGDIA, ARHGDIB, ARID4A, ARL5A, ARPC5L, ASF1A, ATF6B, ATMIN, ATP5F1C, ATP5MC1, BBS1, BCL2L12, BCR, BMP2, BMPR2, BOP1, BTN3A2, BUB1B, C1GALT1, C2orf42, C5, C6orf136, CALD1, CALR, CANX, CAPG, CAPRIN2, CARM1, CAST, CCDC159, CCDC43, CCDC88C, CCM2, CCNB1, CCNB1IP1, CCNG2, CD9, CDC25A, CDC42, CDC42EP3, CDC45, CDKN1C, CDKN2A, CDKN2B, CDKN3, CEBPG, CEP350, CFLAR, CHAF1A, CHEK2, CHST12, CILK1, CLCN7, CLPTM1, CLPTM1L, CLSPN, CMAS, CNOT2, CNOT4, COG7, COX6B1, COX8A, CPAP, CPOX, CPSF1, CREB3L2, CREBZF, CSRP2, CSTB, CSTF2, CTSC, CUTA, CXCL16, CXXC5, CYRIA, DAD1, DCAF6, DCT, DCXR, DECR2, DENND1B, DGKQ, DHTKD1, DHX15, DNAJA1, DNAJA2, DNAJC16, DNAJC17, DNAJC9, DNM1, DOCK6, DOK5, DPH3, DPM3, DPYSL3, DSCAM, DTYMK, DUSP2, DUSP5, DXO, DYRK1A, ECHS1, EIF3A, EIF3I, EIF4EBP1, EMC8, ENO1, ENOX2, ERCC3, ERCC4, ERN1, ERO1A, ESYT1, ETNK1, ETV4, EXOSC5, EXPH5, FAF2, FAM161A, FBXW2, FCGRT, FGF12, FKBP9, FOXO1, FSCN1, FURIN, FXR1, FZD5, G3BP1, GADD45G, GAL3ST1, GALK1, GALNT7, GAMT, GAS2, GBP1, GDF1, GEMIN4, GEMIN6, GINS4, GMCL1, GNB4, GOLGA4, GPATCH4, GREB1, GRK5, GSPT1, GSTP1, GTF2I, GTF3C6, H1-0, HAPLN1, HDAC1, HDAC2, HDAC3, HERC3, HMGCS1, HMGXB3, HOXD13, HSPA13, HSPA1B, HSPD1, HUWE1, ICAM2, IFI16, IFRD1, IGSF3, ILRUN, ING4, IP6K1, IRS1, IST1, ITCH, ITGB5, IVNS1ABP, JAZF1, JUND, KAT7, KCNIP2, KCNN4, KIF11, KIF1B, KIF23, KIF2C, KIF5A, KLF5, KLHL2, KMT2A, KMT5C, KPNA1, KPNA3, KPNA5, LAMA2, LAMTOR1, LARP4, LEF1, LEMD3, LEPR, LIF, LRP11, LSM4, LYSET, MAGEA3, MAGED2, MAP1B, MAP1LC3B, MAP4K5, MAP7D1, MAPRE1, MAPT, MAT2B, MBTPS2, MCM3AP, MCTS1, MDM4, ME2, MED13L, METTL21A, MIS18BP1, MOV10, MPDZ, MPG, MPP1, MRPL3, MSH2, MSH6, MSMO1, MSX1, MT1E, MTHFD2L, MTMR1, MUS81, MYO1D, MYO6, NARS1, NBN, NDC1, NDUFC2, NF1, NFATC3, NFIL3, NFKBIZ, NFYB, NIPSNAP2, NMT2, NOCT, NOL8, NONO, NOTCH2, NPEPPS, NR2F2, NR2F6, NR4A1, NR6A1, NRP1, NSD3, NSMCE4A, NSMF, NT5E, NUB1, NUCLEOLIN, NUDT21, OCLN, ORC2, OSBPL1A, OTUD7B, P4HB, PAICS, PAM, PANK1, PAX8, PBK, PCGF6, PDIA3, PEX26, PGF, PI4K2A, PI4KB, PIEZO1, PIK3C2B, PLAG1, PLAUR, PLCD3, PLD3, PLK2, PLK3, PLS1, PLSCR1, PODXL, POLA1, POLR1D, POLR3K, POMGNT1, POMT1, PPARD, PPM1B, PPP1R26, PPP2R1A, PRDX4, PREX1, PRKAR2B, PRKCE, PRKCZ, PRKD3, PRRC2C, PRSS35, PSMC3, PSMD11, RABIF, RAD54B, RAPGEF2, RECQL4, RFC2, RHEB, RHOA, RNF138, RNF144A, RNF152, RNF38, RNGTT, ROBO1, RPL3, RPL7, RPL7A, RPS23, RPS3, RPS6KB2, RRAS, RRM2B, RRP1, RRP12, RRP9, RWDD2A, RXRA, SC5D, SDC3, SDC4, SDHA, SEMA4F, SEMA6A, SENP1, SEPHS2, SERPINA5, SERPINE2, SESN1, SETMAR, SGCE, SH3D19, SIPA1L3, SLC16A1, SLC17A5, SLC1A1, SLC25A19, SLC33A1, SLC35E1, SLC43A3, SLC4A3, SLIRP, SMAD2, SMAD5, SMAGP, SMC3, SMG5, SMIM15, SMPD2, SOCS2, SOX1, SP1, SPAG16, SPATA18, SQSTM1, ST3GAL6, STK17A, STX3, SULF2, TACC1, TAF15, TAF5, TBC1D19, TBC1D22A, TF, TFDP2, THADA, THEMIS2, TIMM22, TIMM44, TIMP4, TKT, TLR2, TM7SF2, TMEM106C, TMEM150C, TMOD1, TNPO2, TOB1, TP53, TPD52L1, TPM4, TRADD, TRAF3, TRIM22, TRIM47, TRIM65, TSC2, TSPAN13, TTC17, TTK, TXNL4A, UBE2L6, UBE2V1, UBE2V2, UNC93B1, UQCR11, VAMP5, VCP, VDAC3, VLDLR, VSIG10, VWA8, WDR48, WFS1, ZBED8, ZBTB48, ZC3H11A, ZC3H12A, ZMIZ1, ZMYM1, ZMYND10, ZNF148, ZNF22, ZNF266, ZNF639, ZNF644, ZSCAN12

Column: NIHMS882515-supplement-Supp_Table_4.xlsx-GSEA_Genesets_Analyzed-GCDH
Caption: to annotate differentially enriched biological pathways (Fig. 2b, c, Extended Data Fig. 4, and **Supplementary Table 4a–f**)
Genes (445): ABCA2, ABRAXAS2, ACBD5, ACKR3, ACOT1, ACVR1B, ADAM11, ADAMTS12, AHCTF1, AIMP1, ALDH6A1, AMIGO2, ANGPTL4, ANKRD10, ANP32E, ANXA1, ANXA5, AP1G2, AP2A1, AP3M2, APAF1, APEX1, API5, ARHGDIB, ARID5B, ARL4A, ARL6IP6, ARSI, ASAP1, ASB2, ATF3, ATF6, ATMIN, ATP5ME, BAMBI, BAX, BBC3, BCL2, BDH1, BPHL, BPTF, BRSK2, BTBD6, BTN3A3, C3orf70, CACNA2D1, CALR, CAMSAP1, CAPG, CAPN1, CASP9, CAV2, CAVIN1, CCNB1IP1, CCND1, CD81, CDC25B, CDC42SE1, CDK7, CEBPD, CENPL, CENPP, CETN2, CHAF1A, CHN1, CHRNA5, CIRSR, CKS1B, CNKSR3, CNOT10, CNP, COL2A1, COL9A2, COPE, COTL1, CPSF4, CREBL2, CTBP1, CTDSPL, CTSC, CTSV, CUL5, CUX1, CWC22, CYBB, CYRIB, DAPK3, DCT, DDX23, DDX6, DEK, DEPTOR, DHCR24, DMC1, DMD, DNAJB6, DOCK9, DPP7, DPYSL5, DTNB, DTX3L, DUS4L, DYRK2, DZIP3, E2F6, ECD, ECI2, EIF2S1, EIF3H, EIF3J, EIF4E2, EIF4EBP1, ELK4, ELP5, EPHB2, ERCC4, ESCO2, EXO1, FAM114A1, FBL, FBXO34, FBXW5, FDX1, FGD3, FOSB, FSCN1, FYN, G6PD, GABRA2, GABRA5, GAN, GBF1, GDF10, GEM, GET3, GHITM, GLDC, GLRX2, GLYCTK, GM2A, GNA11, GOSR2, GPAA1, GPC1, GSDME, GYG2, HAGH, HBEGF, HDAC1, HDAC8, HERPUD1, HEXA, HEXB, HEY2, HJURP, HMGN4, HMOX1, HSD17B12, ICA1, IFIT3, IFRD2, IGF1R, IGFBP2, IGFBP5, IKBKE, IL17D, IP6K1, IPO5, IRF2, ISOC1, ITPR1, JAK1, JPH1, KAT2B, KCMF1, KIF11, KLHDC8B, KLHL24, KMT2A, KMT5B, KPNA4, LBH, LDLRAD4, LEF1, LEPROTL1, LGALS3BP, LHFPL6, LMAN2, LTB4R, MAD2L1, MAMLD1, MAN1A2, MAP3K5, MAPRE1, MBD4, MBNL1, MBNL2, MCAM, MCL1, MCM4, MCM7, MED24, MED4, MEN1, MEST, METTL1, MLYCD, MPP3, MRPS22, MRTO4, MSH3, MT1E, MT1X, MVB12B, MYO1E, NAA15, NACAD, NAMPT, NASP, NCEH1, NCOA3, NDN, NDUFAF8, NDUFS6, NEU1, NF1, NFE2L1, NFKBIZ, NFYA, NHP2, NIFK, NIP7, NIPSNAP2, NKAIN1, NOB1, NOCT, NR3C1, NRTN, NSD1, NUAK1, NUCKS1, NUFIP1, NUP93, OR51B4, P2RY1, P3H4, PABPC1L, PADI2, PAF1, PAFAH1B1, PAFAH1B3, PANK1, PANX1, PARP14, PCDH11X, PCDH9, PCM1, PCYT2, PDE8A, PEX2, PEX6, PHF5A, PIAS3, PIK3R2, PIP4K2A, PIR, PLAAT3, PLAC8L1, PLAUR, PLEKHG2, PLIN3, PLK2, PLSCR1, PLXNA3, POC1A, POGLUT1, POLG2, PPP1R14B, PPP2R5C, PPP4R3B, PRDX1, PRDX3, PREPL, PRKCA, PRMT3, PRNP, PRP4K, PRPF6, PRPS1, PRPS2, PSAT1, PSIP1, PSMB2, PSMB9, PSMC3IP, PSMC4, PSMF1, PSRC1, PTCD2, PTPRF, PTPRS, PXN, QPRT, QTRT1, RAB33A, RAB39B, RAB5B, RABL2A, RACGAP1, RAD51, RAD54L, RAE1, RASGRP1, RB1, RBMS1, RDH10, RECQL, REL, RETREG2, RETSAT, RGS2, RGS5, RHBDF1, RIT1, RNASEH2B, RND1, RNPEP, ROBO1, ROBO2, ROPN1L, RPL24, RPRD2, RPS21, RPS24, RPS3A, RRP15, RSU1, RWDD2A, S100A13, SART3, SAV1, SBK1, SCAMP3, SELENOP, SEMA4G, SERPINA3, SESN1, SF3A2, SGMS1, SGSM2, SHMT2, SHTN1, SIAH2, SLC17A5, SLC18A1, SLC22A23, SLC25A20, SLC2A4RG, SLC2A8, SLC6A8, SLC7A11, SMAD1, SMAD7, SMARCC2, SMTN, SMURF2, SOAT1, SOCS5, SQSTM1, SRFBP1, SRGAP2, SRM, SRSF6, SSX1, STAM, STARD3, STUB1, STXBP1, SYCE2, TACC3, TAF1C, TAF2, TAF8, TAF9, TAOK3, TARBP1, TATDN2, TBC1D1, TBL1X, TDP2, TEAD4, TESK1, TFAP2E, THAP11, THBS1, TIMELESS, TIMP2, TIMP3, TK1, TMEM214, TMEM230, TNFRSF11A, TNPO2, TNS1, TOB1, TOMM34, TPI1, TPRKB, TRAF3IP2, TRAPPC10, TRMO, TRPC4AP, TRPS1, TRRAP, TSC22D3, TST, TTC1, TTK, TUBB4B, UBE2I, UBE2J1, UGDH, UGP2, UIMC1, ULK1, UQCRB, USP13, USP14, USP25, VCL, VCP, VEGFB, VGLL2, VPS35L, WARS1, WDR3, XRN2, YARS1, ZC3HC1, ZEB2, ZFP36L1, ZNF253, ZNF462, ZNF536, ZSCAN5A

Column: NIHMS882515-supplement-Supp_Table_4.xlsx-GSEA_Genesets_Analyzed-ECI1
Caption: to annotate differentially enriched biological pathways (Fig. 2b, c, Extended Data Fig. 4, and **Supplementary Table 4a–f**)
Genes (442): ABAT, ABCB6, ABCB9, ABCD3, ACOX1, ACTG1, ACVR1, ADAM9, ADCY3, AHNAK, ALDH3A1, ALDOC, AMPD2, ANAPC1, ANXA1, ANXA5, APBB2, APH1A, APLN, APPBP2, ARG2, ARHGAP10, ARHGAP22, ARL5B, ARV1, ASF1A, ASF1B, ASNS, ATF4, ATP5PD, ATP7A, ATXN1, B4GALT7, BBC3, BCAP31, BCAR1, BCL2L1, BCL2L2, BCL9, BHLHA15, BMP1, BMPR1B, BRCA1, BRIP1, BRSK1, C11orf58, C1QL1, C1QTNF6, C8orf82, CAD, CADM1, CAPN10, CASTOR1, CCDC6, CCM2, CCNA2, CCPG1, CCS, CCT6A, CD74, CDC25A, CDCA3, CEBPB, CEBPG, CEBPZ, CELF2, CEP104, CHD8, CISD1, COL18A1, COL2A1, COMMD7, CPED1, CRACDL, CREB3L4, CREBZF, CSRNP1, CTCF, CTH, CTSB, CUL4A, CUX1, CYC1, CYTL1, DCBLD2, DCK, DCPH1, DCUN1D1, DDIT3, DDIT4, DDX11, DDX25, DEK, DGAT1, DIP2B, DLC1, DNAJB9, DNM1L, DOCK10, DOCK9, DPM3, DSCC1, DUSP1, DUSP7, DXO, DYRK1A, E2F1, EDEM1, EFHC1, EFNB2, EGLN1, EHBP1, EIF4EBP2, ELK3, ELOC, ENAH, EPHB3, EPN2, ERCC1, ERG28, ERI2, ERO1A, ETS1, ETV4, EVL, F3, FAF1, FAM110B, FASTKD4, FAXDC2, FBXO10, FBXO25, FHL2, FIBIN, FLYWCH2, FMNL2, FNBP1, FOXO3, FREM2, FSCN1, FUBP1, GABARAPL2, GABRA3, GAS2L3, GATM, GCA, GDF11, GDNF, GFUS, GGT1, GINS2, GM2A, GNA12, GNG12, GPC3, GPD2, GPI, H4C3, HDAC5, HEMK1, HEMK2, HEXIM1, HIKESHI, HLA-DMA, HLA-F, HOMER1, HSPA1L, HSPBAP1, ICAM3, ID1, ID4, IFIT5, IFT57, IGF1R, IGSF3, IKBKE, IKBKG, IL10RB, INPPL1, IP6K2, IQGAP1, IRS1, ITGA1, ITPKB, IVNS1ABP, JKAMP, KALRN, KCNK2, KCNMB4, KCTD12, KHSRP, KIF1B, KIF23, KLF11, KPNA3, LARP7, LDLR, LEF1, LGALS1, LHX6, LINGO1, LMNB2, LPAR2, LSM4, LYN, LYPD3, LYRM7, LZTR1, MAN1C1, MAN2A1, MAP3K3, MAP4K4, MAPK8IP1, MAPRE1, MAPT, MAT2A, MATR3, MBD2, MCC, MCM10, MCM6, MCM7, MCMBP, MCOLN2, MED15, MELK, MICAL2, MIPEP, MIS18BP1, MLXIP, MLYCD, MOK, MPP2, MR1, MSH2, MTF2, MVK, MYC, MYH14, MYO6, NADK, NBEA, NCBP2, NCOA7, NDUFA8, NDUFA9, NDUFS4, NEDD9, NEK2, NFATC2IP, NFYC, NIPA1, NMT2, NOLC1, NOP16, NPM3, NR2C1, NR2F1, NRCAM, NRGN, NRP1, NUCLEOLIN, NUMA1, NUP155, NUP58, OLAH, OPN3, OR51B2, PALMD, PARD6B, PARP3, PAXIP1, PCK2, PCYT1A, PDCD4, PDGFC, PDLIM3, PDLIM5, PELI1, PEX3, PHKG2, PIGP, PIK3R3, PIM2, PIP4K2A, PLEKHF2, PLK1, PLOD1, PLOD2, PLTP, PLXNB1, POLD1, POLR1C, POLR1G, POR, PPA1, PPP1R11, PPP2R5B, PRAG1, PRKAA1, PRKAR1A, PRKAR2B, PRKCD, PRPF4, PRUNE2, PRXL2A, PSAT1, PSENEN, PSMB3, PSMC3IP, PSMC5, PSMD14, PTBP1, PTPRZ1, PXK, RAB38, RAB40B, RAB6C, RABL2B, RAC1, RARA, RBM25, RBM3, RCL1, RECQL, REPIN1, RFC4, RFC5, RFX7, RHOB, RHOQ, RICTOR, RIDA, RIPK2, RIPOR1, RIT1, RNF13, ROBO3, RPL6, RPL7A, RPLP2, RPS25, RPS27L, RPS4X, RPS5, RRAS2, RTL8C, RXYLT1, S100A11, SAMD4A, SAT1, SDCBP, SDCBP2, SEC62, SELENOP, SEMA5A, SERPINA3, SESN3, SETD4, SGCB, SGO1, SHKBP1, SIAH2, SKIL, SLC16A3, SLC20A1, SLC25A15, SLC25A37, SLC6A6, SLC9B1, SLCO5A1, SLIT1, SLPI, SMAD3, SMG7, SMPD4, SNN, SOAT1, SORL1, SPIN1, SPP1, SPRYD7, SRGAP3, SRGN, STRN3, SUMO1, SUMO3, SYNJ1, TACC1, TAF13, TAF6, TAF7, TAX1BP3, TCF4, TCIRG1, TDG, TERT, TFDP1, TIRAP, TKT, TMBIM1, TMEM100, TMEM151A, TMEM47, TOB1, TOMM7, TPD52L1, TPM2, TPP1, TRADD, TRAPPC10, TREX1, TRIM11, TRIM2, TRIM66, TRIP6, TSC22D1, TTLL4, TXN, UBC, UBE2V2, UBE3C, UBN1, UFL1, UFM1, VCL, VDR, VGLL4, VKORC1, WFS1, WWTR1, YIPF6, ZBTB44, ZFP69B, ZHX3, ZNF107, ZNF185, ZNF354A, ZNF454, ZNF776, ZNF814, ZW10
